Paper: PMC5802172
Source: Rummagene, which extracts columns of genes from supplementary tables. Genes are given as human symbols even where the study used another organism, and not in the table's order.

Column: mmr-17-03-3667.nxml--Gene
Caption: DEGs and four downregulated DEGs were identified with high co-citation levels (Fig. 3 and **Table II**)  Results of literature-associated mining of differentially expressed genesBIRC5AURKAAURKBINCENPLAMA3BMP1SLC22A4PDZD3
Genes (8): AURKA AURKB BIRC5 BMP1 INCENP LAMA3 NHERF4 SLC22A4
